Paper: PMC9310769
Source: Rummagene, which extracts columns of genes from supplementary tables. Genes are given as human symbols even where the study used another organism, and not in the table's order.

Column: AJMG-188-1896.nxml--Informal_name
Caption: panel analysis, reported no pathogenic variants. Results of imprinting analysis are presented in Table **2**  Results of DNA methylation analysis at imprinted lociDIRAS3PLAGL1IGF2RGRB10MESTH19IGF2 DMR0KCNQ1OT1MEG3MEG8SNRPNIGF1RPEG3NESP55GNAS‐AS1GNAS‐XLGNAS A/BWRBNHP2L1
Genes (10): GET1, IGF1R, GRB10, PLAGL1, IGF2R, MEST, PEG3, DIRAS3, SNRPN, SNU13
